Paper: PMC9259736
Gene lists read by software from the paper's tables and supplementary files (Rummagene). Names were converted to human gene symbols, whatever the organism studied; row order is not kept.

Column: 41467_2022_31417_MOESM6_ESM.xlsx-SupFig7A-qRT-PCR_verified_the_downregulation_of_genes_from_microarrays_in_CAL-27_after_XBP-1s_knockdown
Genes (25): AKT2, ATG5, ATG7, CCND1, CDC23, CTSF, CTSO, CUL3, DCN, ERAP1, FGF2, IL18RAP, MDM2, MRC2, NEDD4L, NLRP1, PARD6A, PDCD6IP, THBS2, TNFRSF21, TNFRSF6B, UBE2R2, VTA1, WNT3A, WNT4
